Paper: PMC7680380
Source: Rummagene, which extracts columns of genes from supplementary tables. Genes are given as human symbols even where the study used another organism, and not in the table's order.

Column: v1.xml-Table_2-Gene
Genes (5): LEP, LEPR, MC4R, PCSK1, POMC

Column: v1.xml-Table_3-Locus_Name
Genes (10): ADCY3, BDNF, FAIM2, FTO, GNPDA2, MC4R, SEC16B, TFAP2B, TMEM18, TNNI3K
